Source: Rummagene, which extracts columns of genes from supplementary tables. Genes are given as human symbols even where the study used another organism, and not in the table's order.

Genes (10): SERPINE1, SERPINA5, BCAT1, ID4, FN1, TOP2A, SOX17, MAL, THBS2, CLU
Column: v1.xml-Table_2-Genes

Paper: PMC4369176
